Paper: PMC9800552
Source: Rummagene, which extracts columns of genes from supplementary tables. Genes are given as human symbols even where the study used another organism, and not in the table's order.

Column: mmc4.xlsx-Prog_DEG_pAdj-Symbol
Caption: predicted pathway activation (Z score, >2.0 and < −2.0 was considered significant) (See also **Data S3**)  Data S3 is related to Figure 4, All Bulk RNA sequencing Differentially Expressed Genes and pathway analyses within either CD24+ progenitor or CD24- preadipocyte APCs differentiation stages by n6/n3 ratio exposure group
Genes (83): TXNDC16 TMEM106C ZNF267 ARHGEF26 CPSF3 MEGF11 SLC35D4 XPA DSTYK SPECC1 ZNF236 FLT3LG ARHGAP32 ZNF563 RGS4 UBFD1 MT-ND6 MAPK8IP3 PIK3CD MAPT NDRG1 SMC6 PRICKLE3 KAZN C19orf44 PNKP PNP HARBI1 SCARB1 PRRC2C PHAX GFRA2 ENGASE SLC12A5 MT-ND5 SYMPK GARNL3 GOLGA4 ATP7A CLINT1 EGR3 MTSS2 LEPR PREX1 TINAGL1 SPPL2A RGL1 BCL2L11 ATP6V0A2 HIP1R ZNF865 ZC3H12B TLR7 SBK1 ARID3B E4F1 TSPAN13 PM20D1 THADA SPATA13 STK38 STK11IP PHACTR1 GCN1 MAP2 SORBS1 SLC5A3 GCFC2 TJP1 NR2F2 PLEKHA2 MRPL39 CRYBG3 ETV4 EGFLAM DNAH2 TTF2 CCL21 ENO2 RNF121 CEP72 SF3A1 TEP1

Column: mmc4.xlsx-Preadips_DEG_pAdj-Symbol
Genes (1441): PRKCZ CCNC FAM229B ZNF519 DPP9 LYRM2 MEIS3 PAX1 MT-ND6 FUNDC2 CCL11 CHMP3 TUSC2 NAA20 TMBIM1 TOM1 CCND1 RAB11FIP5 MICOS10 RFC4 AFTPH CDS2 PLGRKT PFDN4 ZNF260 RPS14 GPRIN2 RETREG1 ORMDL1 RP2 ZFP62 PDGFRL RALBP1 C18orf32 FGD5 RAB11A NOP10 IFT20 CISH ZNF385A MAST2 PSEN1 LAMA5 TMEM70 MAPKAPK2 ZNF563 LSM5 POLR3G SAR1B SRP9 MCU RPS7 TAF9 ZNF616 GUCA1A OSBPL5 SAMD12 TAF7 UCK1 COL11A2 GULP1 PRDM11 DPH3 COX8A GABARAP C14orf119 RRAS2 SP7 GTF2H5 NUDT12 NCK1 SEPTIN2 FAM50A MLLT6 SSBP1 SERPINE2 PTPN6 PHF11 CACNG4 GGH MTMR3 PTS SHC4 SLC23A2 E2F7 VDAC3 ZNF613 MINPP1 GSTM3 KIF18A IMMP1L RNPEPL1 TSPAN5 RPL37 C1orf54 NOP58 TMEM165 COX20 NEMF RBP1 FAM107B ZNF518A TFG UBA3 DOCK5 FUNDC1 COL23A1 TXN SLC35C1 ARRDC1 ANXA5 RGS12 CHCHD3 CNNM4 CDC42BPB MT-ND1 AACS RPL17 SURF1 SLC43A3 UBE2V2 PACS2 KATNB1 RGS19 CARM1 TIMM8A IMPG2 DRAM2 TMEM109 SYNJ2BP KCTD20 MMP17 MRPS15 SNRPE IKBIP NAA38 GRIK2 HDLBP MT-ATP6 PSMD12 AKAP1 GGA3 VMP1 EPHA4 PRPH RNF10 SNRPB2 SURF4 ATP6V1D MRPS28 NOL9 CLSTN1 SPRN KREMEN1 INPP5E PSMB3 IRAK4 LRRC75A TBC1D17 ATP5IF1 FYN TNPO2 MTUS2 RRM1 HNRNPF OLFML2B RANBP3 IFI16 PSAP ZNF761 NDUFB2 RPS6KB2 XXYLT1 RPSA EPHB6 ZNHIT3 IDUA TNS2 STARD7 GPD2 PSMA4 MCTS1 DYNC2I1 IRAK1 MTMR1 ZNF384 GRN DEF6 RPL23 CD36 MOCS2 AURKAIP1 PRPF38A YES1 GUF1 MYO5B PAIP2 SF3B2 KIAA1143 CDK2AP1 ITGB3BP ARFIP1 RPS20 SDHAF4 PHIP LZTFL1 YWHAH RHOA OSTC ATG5 ESF1 G0S2 ATP5MJ HDAC2 TCEAL1 VPS33B NDUFV2 STAG2 SCLT1 PACSIN2 ADD1 CANX ACOT7 CWF19L2 EID1 BRD1 PCOLCE ADD3 COX6C ATP8A1 GTF2I PTGES3 USP39 EEIG1 MRPS18C CA13 KBTBD11 CEPT1 SPECC1L CHCHD2 UBIAD1 RPL35A MPHOSPH9 MAN2A1 ETFRF1 FBXO10 SMARCB1 FKBP7 TBCEL SUSD2 CIZ1 RBM3 TRNAU1AP VPS37B TTC5 BPNT2 XRCC4 CDH13 RUSF1 RPS27L RFC1 S100A4 GAS2 TPD52L2 CDNF ME1 PFDN1 RAP1A FGFRL1 SETX RRAGC FAM131A GHITM PDXK STX8 NOX4 ZNF507 SKA2 SMG6 PIGP LY96 SSB TMEM128 S100A10 CTSK CCDC120 AKT1 THOC1 FBXO21 MRPL41 PRDX5 VTA1 TASOR2 ARHGAP44 ITPA ACTN4 MNAT1 RPL10A IDH1 PEX2 PXDC1 TNFRSF21 ZNF502 ERGIC1 MED30 NBR1 EVC HBB CSNK1D RPL15 RSPO1 DDX50 RNF13 BUB1B ACO2 DENND2A MRPL39 PIN4 NADK RAC1 RTRAF DNM1 ZPR1 BLTP2 MRPL12 NDUFC2 DYNLT1 COXFA4 BLTP3A SHROOM1 PIEZO2 RPS17 TPM3 NDUFB1 MARVELD1 NPEPPS STAT5B PALM HINT2 LEMD2 TMEM256 SCYL1 MDH1 FAM221B NPM1 KDM3B ITFG1 FCF1 RGMB SLC39A13 YWHAZ PPIP5K1 DNMT3B SPNS1 UBASH3B TEK POU2AF3 HYPK EIF4A2 FAM204A MRPS33 CLCN5 INMT PCDH10 CFAP418 ATIC RPL38 CHPF STT3A TMED10 TMED5 GRK6 PHC2 BPNT1 VPS50 ERGIC2 FOXM1 MYL6 PLAG1 PSMB1 MRPL23 LURAP1L UIMC1 ATP5MG ABCG2 NVL RPL30 ROBO1 GBA1 NDUFB3 RPL31 RIOK2 MCM9 ANKS1A NSMCE4A FAM162A DNAI4 ERH RPS18 AHI1 GMFB RPS29 OTUD7B PLP2 EEF1G ARHGAP17 NCAPG DEGS1 CLK4 ITM2A SLC7A5 CHTF8 ULK2 DDX18 TRIQK SDF4 RPS5 NDUFA6 ERLIN1 NTN1 SLC35B4 PDCD10 CD53 MT-ND4 GCC2 TRIM23 SEMA3E ACP1 SLC6A9 CIRSR ROMO1 NDUFA5 ANTXR1 LSM3 GPATCH11 TFPI C2orf42 PSMB7 ESD SNTG2 SERINC5 TCEA1 MPPED2 CLIP3 POLD2 NDUFA2 ORC6 CCDC152 FBXL19 PLEKHA1 ATP5MF SSR3 ATG7 ZFAND1 SRSF3 HYCC1 CD63 KNTC1 PEAK1 BAD RBBP5 ZCCHC4 CYB5D1 MRPL1 SYT11 CABIN1 LAMP2 PNKP EPHX1 DNAH2 SIK3 SNX10 MRPS22 BNIP5 CSF2RB HSP90AA1 NKAPD1 FAP ASF1A ELOC COX16 PRIMPOL PRDX1 MAPKAP1 FGF7 DNMT1 LYRM4 ZNF217 KRABD3 NICN1 PTP4A1 NCEH1 NIP7 NMI NDRG1 DHRS7 ACAT1 FAM20B XRCC6 BMP3 STX2 DGCR2 PLXNA1 USP12 CFAP36 POLR2H GRK4 ZNF729 AHCTF1 MAEA RPL21 GLUD1 COMMD3 SMC1A GPBP1 SLC6A8 NDUFA13 GPLD1 AGBL5 ACTG1 NDUFS4 FXYD1 PTDSS2 ESCO1 STN1 KHDRBS3 MTLN SRP19 PCYOX1 CHRM3 CLU EID2 FYRD1 FH TOMM7 RPL7 SCD SERPINB9 CDC25B JPT1 IL16 VAMP8 NDUFA12 CHMP5 PIP4K2A SENP7 PFKP TNIP2 LSM6 CADM1 TCEAL5 NOPCHAP1 POSTN FGD1 MT-CYB SERF2 TXLNG MT-CO3 ATP8B2 DCHS1 ZNF624 MRPL52 DYNLRB1 ADAMTS18 ACAP3 PREP DSEL NUDT1 IQCC RPL11 CHRAC1 SUFU CBFA2T3 TMX3 LHX6 SAT1 RPL35 HIF3A UBE2O RHOB ZNF175 ATRNL1 SCG3 HJURP C3orf38 DNAJC19 PRKCSH TMEM209 TMEM47 AKR1E2 MIX23 ARB2A COQ4 SERPINB1 LLPH SEPTIN7 TM7SF3 TF RBM39 SEC11C FGFR1 MED31 MT-CO1 RGL1 KCND3 ATXN7L3 RBIS SCN7A C15orf40 WDTC1 BAIAP2L1 RPS26 WFS1 ARMC8 ATP5MK RPL22 HDAC1 NPM3 IER3IP1 CRLS1 ADI1 CCDC90B DDX60 NDUFB9 SPCS1 ERO1A CCDC122 IFT25 SUPT4H1 ATP6V1B2 SETDB2 SMTNL2 RELA ATAD1 HTRA4 SART3 MMP2 PCBP2 NTRK2 ADGRD1 ENTPD2 ATXN3 ROCK1 BRF2 RECK CAPZA2 H2AZ1 AXL CASP4 SARNP VWA5A TCEAL8 NDUFB5 SHISA5 WDSUB1 KMT2D ZNF106 CIBAR1 C1GALT1C1 DARS1 ABLIM1 NPTXR MOXD1 MPC1 GRAMD2B AMY2A USP32 CEP128 GTF3C6 LRRC42 MICALL1 CLEC16A CEP83 UQCR10 SLC41A2 ANAPC5 MICOS13 LGALS1 PCNA NBEA BLOC1S1 IGF2R TUBGCP3 GNPDA2 CLK1 JRKL TRIM2 SLC39A7 MTERF4 ECE1 CHMP2A CAV2 RPL36AL MRPL42 MT-ND5 COPB2 ZNF382 ATG3 ABTB2 SDCBP MED21 SLC35A1 FAAP20 PET100 ZNF665 TRMT11 SSNA1 PARVA CEP15 MTHFD1L CCDC85B PPIH TRIM5 GPAA1 PPP1CB MINDY3 UCHL3 IL11RA USP5 MTRF1L SAMD4A RPRD1B EIF2B1 FAM151B WDR1 NIFK KCNH2 GNG5 TTC7B KIF1C LYRM1 NDUFB4 IFI35 SMIM15 DDOST KRTDAP PTGS1 CYFIP1 OGT ADPRH LSM8 TXNDC17 PYM1 SVBP C5orf15 SUGT1 TMEM72 STAMBPL1 DHFR RPL5 HMGB2 EEF1E1 ZWINT RPA3 ATG4D RAPGEF3 HSPA12A BBIP1 YME1L1 LUC7L3 CASK NECTIN1 CFL2 MRPS16 EEF1AKMT2 TMPRSS6 ZCCHC24 DNM2 RPS25 FBXO28 TRIM46 SORCS2 LSG1 GABRB3 CTBP1 HINT1 LTBP1 RASL11B TAGLN2 NDUFS6 ZNF442 ACYP2 MAN1B1 MTX2 WDR81 PDCD5 CACFD1 COX7B TSLIG1 DDX59 CROT SMAD1 EED AGTPBP1 RAB11B RMDN1 PLA2G12A RAPGEF1 TEX10 HSP90AB1 MAGOH ING5 BBLN C11orf24 EXT2 CHCHD1 APOO TGFBR2 CETN2 SHMT2 SELP HILPDA APIP BET1L MRPL48 ITGB7 TYW5 UCP2 DBI PLXNB2 CUL5 TRMT10C DNAJB9 NUDT22 SYF2 POLB GSKIP KANK1 TRIM13 CEP20 RNF182 CPZ RNF144A MOSPD3 NYNRIN VASN C9orf85 SNAPIN CENPV TAOK3 APTX SEC61A1 HERPUD2 HSPE1 SNX17 H4C2 EBNA1BP2 SH3BP1 CAPZB GTF2B SLC3A2 TCEAL9 RNF185 SLC9A1 POMGNT2 ZC4H2 PRPF40A CBFA2T2 SEPTIN8 PSMA3 ATXN7L3B C1QTNF7 ZNF878 BOLA3 TBC1D9 TUBGCP2 ZNF513 ITGB5 CEP170 PNPLA6 GGPS1 WNT9A AP3S1 FKBPL FURIN CDO1 PPIL3 CRIP1 NCS1 RAB28 SLC1A2 GNPNAT1 MACC1 TSGA10 CSDE1 ARL6 GNL1 LRIF1 PRDX6 SLC39A12 NDUFA1 GHR SF3B6 CDKN3 CAVIN3 SUSD6 CXCL16 THOC7 SYNE2 MRPL9 MTREX SEC61G RANBP1 TESK1 CHP1 DYRK2 IL18 SLC25A46 CNPPD1 ZFX SERPINF1 MT-ND2 ATP6V0D1 SEC11A FADS1 RPL18A FBLN1 PPM1E ARL4A EMILIN2 UBE4B ITGA2B SLC25A3 CEP85L CAPRIN2 DKK3 ADCK2 PLA2G15 MTA1 SMU1 TUBB MYBBP1A PPIA HNRNPDL DYNLT2B MRPL20 GLRX3 SNRNP70 MARCHF7 OARD1 CXCL10 FABP5 SMURF1 BUD23 CAPZA1 EIF2S2 SCFD1 DMTN HPGD GNB1 NBEAL1 PARD3 CPQ PIGF ARHGDIA AIMP1 ARSK MRPL50 ASPN CDIPT CDK16 CSK OGN SUB1 WSB2 SELENOF SPATA2 DPM3 COX15 C2orf69 FLVCR2 SERPINB6 EIF3M IDH2 ARHGEF18 KHSRP GNGT2 CS MORF4L2 NUDCD2 IMP3 KRCC1 PHKB CWC27 RNF214 CRIM1 MIS18A SEC14L1 FABP4 TOMM70 CCNE2 CBR4 SLC71A2 SNX16 DEK TMEM59 SSBP3 SNRNP27 UQCRB ZNF827 CZIB TMEM69 ASRGL1 SLC25A12 SEPHS1 PFKM MIMS1 AGMO VAT1 TRIM37 CETN3 NDUFB11 PTCH1 CDC26 FOXJ3 PLEKHB2 CORO2A UNC13D ARL3 SNTB1 CMPK2 ASNSD1 ITGA8 NUMA1 CYB5A RPL26 CFDP1 EIF1AX MRPL47 JTB ENY2 CENPP ATP6V0E1 KATNBL1 TP53BP1 SPAG7 LAMB2 TSPAN6 HNMT PSMD13 NME2 NACA GTPBP8 TMEM87A CCNG1 ARHGAP22 EMC2 RABGGTB SUMO1 PGM5 SHISA6 TTLL5 JAGN1 SRP14 RPS15A MATR3 CEP57 C1D TSKU CEBPA RPL39 ZNF606 ZDHHC9 CNPY2 DECR1 UGP2 AKR1C3 NENF SAMD4B RPP21 ITPRIP FBRSL1 HEATR5B SUMO2 MED28 IL6 SDK1 LCP2 TP53 UQCRHL RNF167 HDDC2 SNAPC5 RPS12 ZNF654 AK6 NOAZFP SLC7A7 SUCLA2 SLIRP ZNF560 TVP23B RPS23 AFG2B ST6GALNAC2 BET1 ZSWIM7 PPP1R11 CACYBP PHOSPHO2 SULF2 PSMA6 VBP1 CNNM1 VPS29 RPS21 FKBP3 LRRC8D TOLLIP ASPA LYVE1 IFTAP CREB3L2 UBE2W RPS19 ATP6AP1 DEPDC1 DNAJB14 PDE5A THBS3 AHCYL2 MAZ SNRPD1 FOXK2 LAMTOR5 EIF3D PDIA3 C2 ADAMTSL4 ADCY6 GPR21 GPX4 STK3 TMEM167A AP3M1 LRCH3 PNO1 PPP1R7 MRPL35 CTNND2 CNIH4 FADS2 PXYLP1 PTN BMP1 CAMSAP3 JAG2 KATNIP ZBTB20 STK38 GORASP2 COMMD2 IFIH1 PEPD SEM1 COL1A2 COMMD1 SMPD1 SIPA1 AAMDC MRPS14 ZC3H14 MCM4 VPS26B ACTR10 RPL24 NSA2 MMP16 MED22 EPHX4 TENT4A BCAT1 SS18L2 MXRA8 LAMB3 PHAF1 NOL7 TBCA INTS9 ICMT SNX5 ABRACL SEL1L3 TXNDC9 BTF3L4 MT-ND4L E2F5 DSCAM TM9SF1 PDK2 ZNF638 GOLPH3 HSDL1 DDX27 PSMD3 PBDC1 ARHGAP15 SDF2 TAF1D ARHGAP5 PTGFRN PKMYT1 IPO11 VAV2 TUBB6 MBTPS1 ZFP37 ANXA1 ANGPT1 TBC1D1 PDLIM1 SMAP2 DNAJC5 GLOD4 DNAAF2 SKA3 YAE1 TMEM208 WASHC3 TIMM8B P2RX7 DONSON TPT1 TDP1 ORC4 PHLPP1 DCUN1D1 RPS6KC1 DNAJC27 OMD STEEP1 SLC25A25 PMP22 MRPL33 TUBGCP6 TMEM126B MAT2B LUM CDC50A FANCB AP4S1 RDH14 TMEM42 PLRG1 GAB1 ZMAT2 RNF145 PRKCG SNX29 CNBP RPS3 PSMA1 GPC3 HSPA12B TUBB4B NUP43 ZNF182 BRCC3 TTC38 ORC1 COL1A1 TSN VPS35 TLE1 RACGAP1 NUMBL AP5Z1 ALKBH3 CAMK2A TTC14 CLN6 IKZF2 ALAS2 EIF3E GPRC5A PIGX LTAP1 OSR1 RAB5A TMEM258 OTUD6B DVL2 PLAC8 TXNDC11 ATRAID GPX8 AASDHPPT ALG5 RPF2 TRPC3 IDH3A POFUT1 FAM220A SH3BGRL TK2 PPP2R3C ARF6 RABL6 ADAMTS1 RBM7 INTS13 TIMM21 RGS6 CDCA2 SLC10A7 ZNF676 SWT1 DNAJC24 EEF1AKMT1 ZNF605 SPTSSA CENPK ZNF627 FBXW7 HEBP1 PDPN CD302 C6orf136 GFPT1 ELF2 CORO2B ST6GALNAC4 THYN1 CNIH1 LYSMD3 L3HYPDH NTAN1 AGBL3 NME4 BNIP3L TMEM116 IGF2BP2 CFAP68 IGF1 ZNF668 PDE8B ZDHHC8 SLC29A1 SERP1 AARS1 RPE NAA25 UAP1 MGST1 FASTKD4 RPL13A ZMYND11 LRRC28 ABHD2 MGST3 RPL17-C18orf32 LAMTOR4 MCM2 POLR3K AK2 USP37 MRPL32 MPLKIP KCTD10 SELENOK RAD51 PSMD6 SSR4 APOOL SLC35E1 PKD2 DDX51 RAPGEF2 PCSK6 SLC6A6 TTYH1 TMEM141 TFDP1 DYNLT3 WDR73 NAE1 DRC8 PPP4R1 CDC42BPA UBL5 CEP290 MRPL13 MOB4 EML1 NEDD8 UBA5 S100A1 NETO1 ZBP1 ZNF443 POLR2K SPARC LOXL1 CCND3 PRDX4 SHROOM2 NUDCD1 ADD2 RMP64 MTERF2 POLR3C AIRIM COX7A2 SEC24D MPHOSPH10 RXYLT1 SH3BP4 DCUN1D5 CD2BP2 KDM5D CADM3 PSMC6 SEC24B IGDCC4 UBE3A TGFB2 PKIA DYM EAPP NSMCE1 ACAP2 NME1 NDE1 RPS24 NSUN5 NECTIN3 RBMX SWI5 ACTR6 PIGT YIPF6 RPS27A DIABLO PHF20L1 USE1 HNRNPR VANGL2 RPN2 ZNF559-ZNF177 TOM1L2 CENPX
